Paper: PMC11099142
Source: Rummagene, which extracts columns of genes from supplementary tables. Genes are given as human symbols even where the study used another organism, and not in the table's order.

Column: 44321_2024_69_MOESM1_ESM.pdf-1-Position_1
Genes (19): KRT3 GPANK1 C3 ARHGEF15 KRT5 BRI3 C5 C7 C6orf47 TWF1 KRT1 OR6A2 C6 C4A CLIC1 KRT4 PRB3 MSH5 BAG6

Column: 44321_2024_69_MOESM1_ESM.pdf-1-Unnamed_1
Genes (24): JAK3 ROR2 LCK NGFR MUSK JAK2 JAK1 ROS1 RET KDR MATK FLT4 DDR2 ROR1 TXK NTRK2 SRMS TNK1 LTK SYK KIT RYK ZAP70 PTK2B

Column: 44321_2024_69_MOESM1_ESM.pdf-2-Decreased_in_ITGA6KO_cells_1
Genes (20): ICAM1 BTC TNFRSF11B IL1R1 IL6 NTF4 IGFBP3 PGF BMP6 CXCL13 TPO ANGPT2 ICAM3 FAS FLT3 IL10 FGF7 IL11 IL17A EGFR

Column: 44321_2024_69_MOESM1_ESM.pdf-3-LIGHT
Genes (15): TIMP1 AR TNFRSF18 IL3 IGF1R CCL2 IGFBP1 MIF GDNF FGF4 BMP4 CXCL9 CXCL11 OSM EGF

Column: 44321_2024_69_MOESM1_ESM.pdf-3-IL8
Genes (10): HGF IL7 FGF9 CCL27 IL13 IGF1 VEGFD AGRP AXL CCL25
